Paper: PMC7501438
Gene lists read by software from the paper's tables and supplementary files (Rummagene). Names were converted to human gene symbols, whatever the organism studied; row order is not kept.

Column: main.nxml--Gene
Caption: the liver and thyroid datasets described above. Of the 117 liver database genes, 61 (5**2**)  Thyroid promoter/enhancer containing genes employed in the studyPREX2PKHD1L1FAM189A2AFAP1L2TCERG1LRMSTLINC00571SFTA3TSHROCA2DAPK2C16orf89KCNJ16KLHL14TLE6PLVAPISM1SALL4LONRF3
Genes (19): ABCA13 ATP13A4 ATP8A1 BMP8A COL23A1 DRC11 EPB41L4A FNDC1 FRAS1 FRMD4B GFRA2 ITGA9 IYD KDR MMRN1 NPNT TPO UNC5C WDR86

Column: main.nxml--Gene_1
Genes (16): AFAP1L2 C16orf89 DAPK2 ENTREP1 ISM1 KCNJ16 KLHL14 LONRF3 OCA2 PKHD1L1 PLVAP PREX2 SALL4 TCERG1L TLE6 TSHR

Column: mmc2.docx-0-Gene
Caption: Supplementary Table 2
Genes (52): ABCA13 ACADL AFAP1L2 ATP13A4 ATP8A1 BMP7 BMP8A C16orf89 COL23A1 DAPK2 DRC11 EMCN ENTREP1 EPB41L4A EXOC3L2 FLT4 FNDC1 FRAS1 FREM2 FRMD4B GFRA2 ISM1 ITGA9 IYD KCNJ16 KDR KLHL14 LIPG LONRF3 LRP2 MMP15 MMRN1 NPNT OCA2 PAX1 PCSK2 PKHD1L1 PLVAP PREX2 SALL4 SLC26A7 SLC5A8 SMR3A TCERG1L TLE6 TPO TSHR UNC5C WDR72 WDR86 ZNF208 ZNF804B

Column: mmc1.docx-0-Gene
Caption: Supplementary Table 1
Genes (112): A1CF ABCB11 ABCB4 ACOT12 ACSM5 ACTR3C ADRA1A AFM AGMO AGT AGXT AGXT2 AHSG AKR1D1 AMDHD1 APOB APOH ASGR2 ASPG C2orf72 C3 C4BPA C8A C8B C9 CA5A CES1 CES5A CFI CHRNA4 CREB3L3 CYP2C18 CYP2C19 CYP3A4 CYP3A43 CYP4F3 CYP7A1 ENPP7 F11 F5 F9 FABP1 FETUB FGB FGL1 FOXA3 FYB2 GAS2 GBP7 GC GLYAT GLYATL3 GRB14 GYS2 HABP2 HAO2 HNF4A HPN HRG IGFBP1 ITIH1 KLB LBP LGSN LPA LRG1 MAT1A MIA2 MLXIPL MOGAT1 NPC1L1 NR0B2 NR1H4 NR1I2 NUGGC ONECUT2 OTC PAH PALM3 PCSK6 PCSK9 PIPOX PLG PLGLB2 PON1 PON3 PRODH2 PROX1 PZP RAB17 SEC14L3 SEC14L4 SERPINF2 SLC13A5 SLC17A2 SLC17A4 SLC22A25 SLC22A7 SLC2A2 SLC30A10 SLCO1B3 SPP2 SRD5A2 SULT2A1 TDO2 TM4SF5 TNFSF14 TTPA TTR UGT2B10 UGT2B15 UROC1
